Paper: PMC10588107 (part 5 of 6)
Gene lists read by software from the paper's tables and supplementary files (Rummagene). Names were converted to human gene symbols, whatever the organism studied; row order is not kept.

Column: 12915_2023_1728_MOESM1_ESM.xlsx-TableS1-Unnamed_78
Genes (86): GDF15, MYO16, DYNLRB2, TLR2, HS3ST3B1, FABP2, PSMB8, PPP1R14C, RTN4, SCGB3A1, LDHAL6B, ITGA6, HSPE1, IFRD1, KDR, SLC28A3, VEGFD, NGFR, OCLN, DES, PLEKHH2, SLCO2B1, MYH7, MCEMP1, NDUFA9, BIRC3, PSAT1, PPM1G, S100A4, TAGLN, NEUROD4, EFNA2, SCD5, FLT1, APPBP2, SUPT3H, TSPO2, KLK6, PRKCE, IL22RA1, PDGFRA, MAFF, RAI14, KRT16, KRT2, FLI1, MT1H, LTB, RGS5, MTTP, VWF, ITGA2B, PLA2G2D, GHR, TCF21, MYL2, TFF3, SNX25, SERPINA1, PHEX, IRAG2, GIT2, MPP1, TGM2, CRIPTO, MID2, LGALS9, CHN2, NCKAP1L, S100A8, RPS27A, PBX2, PLSCR2, ISOC1, GNG2, MGAT4C, FHL2, P2RX7, CPM, RPS14, ZBTB46, GSTP1, SPON1, HSPB9, JCHAIN, CTSW

Column: 12915_2023_1728_MOESM1_ESM.xlsx-TableS1-Unnamed_79
Genes (92): P2RY13, RUNX1, SLC34A2, SCAF1, S100A9, S100A4, GJB2, PECAM1, MYL4, LTB, FLI1, FLT1, UBB, RPS21, SFTPC, SIGLEC1, CHTOP, VASN, KLRC2, MYL1, NUDT4, KLHL6, MMRN1, RAMP2, IGFBP7, COX7A2L, TIMM8B, IGF2, BMP2, GJA1, NDST4, KDR, MPP1, LHX1, PRDX1, GNG13, PSME1, MYL3, TREM1, PRDX2, CLEC7A, NHP2, HSPB1, PADI2, PTPN2, NEUROG1, PXN, KRT2, LY6D, SPN, TCF21, KIT, MSR1, CRIPTO3, MNX1, CRIP2, HAP1, NDUFB8, LEP, SEMA5A, PRDX5, PBX2, TST, FLT4, FAM222A, LRRC51, ENPEP, SULF2, GNL3L, MLIP, IQCF1, SP2, LY6K, ISOC1, GPNMB, TULP3, TAL1, TLR2, CD70, PTGR1, RPS28, PLA2G7, P2RY1, PLOD2, IL32, RNASE1, ITM2B, FRRS1L, KRT3, FYB1, SOX17, PLCD4

Column: 12915_2023_1728_MOESM1_ESM.xlsx-TableS1-Unnamed_80
Genes (89): NUSAP1, GLS2, PLAUR, RPS27, TMED3, NBR1, LDHB, MYL7, NCR3, TAL1, SLC23A3, EPS8L3, RPS8, REG3G, VASN, NEUROG2, S100A6, RAMP3, LAIR1, CD46, VAT1L, HYPK, CLEC7A, NOP10, KLF4, NCAM2, NEURL3, CRLF1, IGFBP7, MFN2, SELL, EFNB3, ROBO1, KCNIP4, SUSD5, NHS, WFDC1, LHCGR, SIGLEC9, CILP, SFTPB, MUC21, IQCF3, CADM1, SLC7A2, LYAR, MSR1, INHA, TNFRSF8, GPATCH8, NR2F6, FLT1, ERG, PRDX6, MME, ITPR2, PROS1, PRDX5, TREM1, POSTN, GLDC, SCAMP3, RAB3C, RIIAD1, KRT3, AIF1, MYL2, CD44, SCIMP, KLHL4, PIK3AP1, FOXF1, FLT4, FRYL, PFKFB3, SFTPA1, LY6D, HMCN1, OLFM1, GPR132, SPIRE1, PLPP3, SPARC, KRT5, FBXO11, KEL, TEC, UCP2, HERPUD1

Column: 12915_2023_1728_MOESM1_ESM.xlsx-TableS1-Unnamed_81
Genes (89): NUSAP1, CKAP4, SDC3, RSPO3, ERG, LHX5, TMEM132D, PSMA5, LGI3, KCNK12, SCAND1, TMEM176A, ROPN1L, MYL3, ATP5MK, NEO1, KRT72, STXBP5, GPIHBP1, SGCB, FOXF2, TRIO, RGS2, ITGA5, NT5C, PGRMC1, CASP3, SERPINB1, NHLH1, PTER, LY6E, CTNNB1, MGST1, FLT4, PTH1R, GLUD1, SFRP4, PLET1, HOPX, KRT5, UNC93A, WFDC1, SELENOH, IKZF2, RPS9, GPR162, RASA4, LYZL1, IRGC, UROD, GC, SDC4, WWP2, INSL3, PLD4, AIF1, MME, MS4A1, IDI1, GLUL, LST1, PTPRC, LDB2, LGALS3, FBXO32, GPR171, FOXF1, CD72, PAPPA, NELL2, FAM151A, GABBR2, PLBD1, KIF26B, TRIM56, CIMIP2B, MUC3A, SIRPB1, RPS29, MALT1, SRGN, CA1, NNAT, IRAG2, SYT2, NOS1, PLPP3, RFX6, SLC7A4

Column: 12915_2023_1728_MOESM1_ESM.xlsx-TableS1-Unnamed_82
Genes (87): SGK3, WWP2, EGR3, LMO2, GPRASP2, IL21R, SLAMF8, ST3GAL6, GIMAP5, PIK3C2G, PHF7, NEO1, SNX20, S100A10, CACNG5, TMEM176B, SALL1, PTCH1, RORA, NUDT3, RBP1, SLC3A2, HRH3, MYL4, LOX, WRN, KIF2B, SDHC, GABRA4, RAB31, PLET1, FTH1, TMEM255B, ROBO4, GNG12, MS4A1, TAPT1, KRT8, KREMEN1, SFT2D1, NOTCH1, SERPINA4, MAEL, FOXF1, PROS1, FBXW11, FOXF2, LHFPL3, RSPH1, SLC7A5, CA1, CAPN13, UBTD1, SERF1A, MSLN, PSMC3, RALBP1, LINGO1, LYVE1, ZBTB44, KRT72, IFI30, UROS, CTSS, RSAD2, MAFB, CLCN1, ITM2A, SLC1A5, MT1M, RETNLB, LAPTM4A, LST1, NPAS3, MCAM, MAMDC4, PTPRQ, QDPR, GOLT1A, SLC6A6, MRC1, CTNND1, LTB, MSH5, MX1, GPR34, NREP

Column: 12915_2023_1728_MOESM1_ESM.xlsx-TableS1-Unnamed_83
Genes (82): PRKAG2, S100B, KRTCAP2, FCGBP, LDHB, SUN3, MYL7, FAM216B, MCAM, ID1, TGFBI, PTPRC, UNC5B, SELPLG, SCARB1, RGL2, PSMD13, SOCS3, CDH18, ISLR2, MDH1, GRIA3, PKM, SGK1, CTSC, SNX20, MSH5, SLAMF9, SETD2, NSG1, LINGO2, LGALS4, EGR3, MBD3L1, FCGR2B, GABRA5, MAFF, SERPINE2, NXPH1, GJA4, RARRES2, MT1X, GRB7, GAPDH, SLC11A1, TDRD6, FOXF2, NPY, MSMB, TEK, KRT7, VAMP5, PTK2, P4HB, TNS3, WFDC2, GPAT4, PDE1A, QKI, IFI6, RETNLB, TMEM256, RGS1, LUZP1, LY6D, MCOLN3, PLPP3, CLDN9, SIAH1, S100A11, KSR1, KIT, CTSS, GIMAP5, ZBTB44, SDF2L1, RSPH4A, NCCRP1, BMX, LIMA1, PTGS1, NR4A2

Column: 12915_2023_1728_MOESM1_ESM.xlsx-TableS1-Unnamed_84
Genes (82): S100A4, PLTP, SLCO2B1, RHEB, ADAMTS1, SGCZ, GJA5, L3HYPDH, SLC31A2, SLC1A2, LHCGR, PARP1, LDHC, CXCR4, MAFF, MGARP, MYL9, CLIC1, LNPK, RAB3B, VCAM1, SLC25A37, MME, PRDX6, SIX2, LXN, SLAMF8, RASGRP3, FGD2, LGALS4, OTX1, CDK5R1, TOX, PSMD5, POLR2K, SYBU, SEC11C, PTGER1, SPP1, SLCO2A1, NPY2R, RBP4, MEA1, MIF, SORL1, TFG, LAPTM4A, GRIA4, PTPRC, CD48, STRN, MUC5AC, GJA4, NR1I3, GFAP, LTF, LIMS2, UPP1, RUVBL1, RGS16, CTSH, NRG1, GDA, NSG2, TM4SF1, MEP1A, GAD1, TSPAN1, CA1, GIMAP5, RIDA, ELAPOR1, SCD5, GSTA3, SEMA4D, GPC3, CD8A, IFITM3, KCNC2, SERPINE2, MZB1, ITGA6

Column: 12915_2023_1728_MOESM1_ESM.xlsx-TableS1-Unnamed_85
Genes (81): USP28, ITGA6, S100A6, GRB14, MSH5, GJA4, TMT1B, KCNIP1, SERPINE2, VPREB1, GRM5, GAL, SLC7A7, LDHA, S100A4, EXOC6, CD80, PRLR, NRIP2, TSPAN13, RHEB, ITGA2, IRF8, FGD4, LZTFL1, LTF, MAP1LC3A, P2RX7, RANBP3L, NAPSA, GJA5, LELP1, CLINT1, SCO2, RHPN1, LY6E, HDC, SLC38A5, SMAP1, MKKS, PAX5, NDRG2, RGS2, SEC61B, PIP5K1C, RUVBL2, NCCRP1, GTF2H5, GPANK1, TFRC, LCP2, TTC21B, MGST1, PODXL, SCP2, SLC38A4, GATA6, MZB1, LMF1, RHD, FHL2, RHOJ, SMAD9, THOC7, NXPH1, CD247, GJB1, CXCL2, LYPD8, STAB1, NRP1, MACROH2A1, NR1I3, TBX2, TACSTD2, IFNAR2, MESP1, NUDT4, TPM1, SIN3B, SIX3

Column: 12915_2023_1728_MOESM1_ESM.xlsx-TableS1-Unnamed_86
Genes (81): PISD, HSPA2, GPD1, SMIM1, OTOF, TAGLN2, IGLL1, SERPINH1, LDHB, SP8, IRF8, PAX5, SEMA3E, LPAR1, BMP4, PDCD1, LMCD1, CMTM4, PRND, MFSD2A, MMP2, KCNIP2, OAZ1, TRAF4, MED10, TBX3, GRP, SLCO2B1, NOTCH2, TLR2, SEC62, NDUFA11, DIPK2A, IGFBP4, GJB1, FGD6, MEST, RHOB, RHCG, STAP1, SLAIN2, CDKN1C, ITGB7, TIFA, HFE, MECOM, TSPAN3, LRRC18, SMARCA2, GNG11, THBD, NTHL1, LYPD8, MME, CXCR2, GJA5, RPA3, RPL37, NTM, GTPBP4, MLANA, SLC39A5, PARP12, MAP9, UFL1, CDKN3, CDH2, POU5F1, VWF, GH1, HAP1, SDHC, SMARCA1, UTF1, SELPLG, CD36, SLC25A34, GATA2, ROBO4, S100A4, ITGA4

Column: 12915_2023_1728_MOESM1_ESM.xlsx-TableS1-Unnamed_87
Genes (79): TBX5, P2RX4, SYT13, MECOM, LRFN2, SFRP4, VASH2, GSTA4, SEMA3G, LAMB1, HDAC11, TREM1, GSTA2, IRAG2, SNTN, S1PR1, HILPDA, LRRN1, MGST1, DCXR, SH3BGRL3, UQCR11, CDH2, TSPAN6, SLC43A2, VIM, STX16, CNKSR2, SELENBP1, SMIM24, WFDC1, SCG5, SERINC3, NTNG2, TXN, RNASE4, ALDH1A1, ENG, LMNTD1, NR1I3, SPP1, MFNG, ADGRE1, CD52, G6PC1, SNRNP200, SOCS2, PKN1, PBK, GNG11, RBBP7, TMCC1, LRRC46, BTNL9, CD86, MZB1, SLC43A1, PRDX1, LGALS3, MAL, GUF1, POLD4, NCOA7, COXFA4, PARM1, GDA, MAPK8, TCF7L1, NDUFA12, RNF128, MGARP, KCNJ9, IL1R1, MLF1, PDCD1, DES, NTN4, FOXO6, GPIHBP1

Column: 12915_2023_1728_MOESM1_ESM.xlsx-TableS1-Unnamed_88
Genes (76): SELE, SLC25A3, DDX3Y, OAS1, MID2, TEAD1, GULP1, LRRC57, DRC9, SPA17, MORF4L1, SH2D4A, ITGAV, MAML2, GNG11, SPN, FCGR2B, TAOK3, HOXC8, CCL17, KLHL6, FTH1, TMEM123, SON, ART3, INO80C, SPI1, GFI1B, PDCD1, OCIAD2, PAX2, KCNK3, VENTX, NDUFB11, CNOT8, PDZK1IP1, CGRRF1, LMNA, PKP3, NDUFA13, WWTR1, ALDH1A1, TMEM131, HPGD, SORT1, LRRC4C, USP24, IQSEC1, PROM1, MGST1, UQCRB, SERP1, MMP12, TCIRG1, RRM2, TBXAS1, SBSN, SGK1, ADGRE1, MS4A8, POLD4, GPM6A, GPIHBP1, PSMB3, SEMA3A, NANOS1, SOD2, SLCO2B1, SMAD9, POU2AF1, RREB1, PITX2, PCSK1N, NXPH1, ZEB2, GNG4

Column: 12915_2023_1728_MOESM1_ESM.xlsx-TableS1-Unnamed_89
Genes (80): PTPRC, MST1, RPL10, NID1, KHDRBS2, TMEM88, TRAK1, SLC25A5, SLC2A4, MMRN2, PRKCH, CD14, PDE4D, GRIA4, GPIHBP1, PLEKHH2, SLC25A3, WFDC2, SLC12A2, PRELID2, NOSIP, NBEA, CCL17, NOTCH1, MSX1, GPM6A, GFI1B, SSU72, MAP1A, WIPF1, PLAUR, TLR2, KRT15, PGLYRP4, CA1, POLD4, SRGN, IP6K3, LSM11, RPLP0, RPS27L, MOB4, SLAMF6, STMN1, MAEL, MORN2, RFTN1, SLCO2B1, PTMA, GYG1, TIFA, SCT, THY1, NXPH2, TET2, LUM, POU2AF1, HAL, KDR, PDZK1IP1, FXYD3, GUCA2A, HPCA, SPAG16, SPARC, TGFBR1, NDUFA2, VSNL1, PAM, RUNX1, OGFRL1, SPATC1L, ACKR5, CD52, SLCO2A1, SPINK8, SOCS2, NDUFC2, DRAM1, HPGDS

Column: 12915_2023_1728_MOESM1_ESM.xlsx-TableS1-Unnamed_90
Genes (78): PTCHD4, CD207, SOCS2, CD14, RFTN1, HEXIM1, LMNTD1, MAF, NOS1, STMN1, GADD45A, NOTCH2, ATP5IF1, CNTN4, ICAM5, RRM2, EMP2, POU2AF1, RACK1, SRGAP1, TMCC3, SALL1, WNT3, MEF2A, NDUFA3, PTPRC, TFRC, MUC1, SYNGR2, PXK, MYCT1, PARM1, GRIN2D, SPP1, SPOCK3, NIBAN3, COL28A1, GPM6A, RPL14, MSX1, TMPRSS2, TSPAN7, VLDLR, SPAG17, TNFSF13, SORL1, SULF2, HCST, KIF26B, TNIP3, NHLH2, HAMP, MAP2, PLOD3, POU3F4, SERPINH1, SLC34A1, TLR5, HAVCR1, RND1, CD53, OLFM3, SMIM14, PRDX2, IRAK2, ANXA2, ZCCHC24, TBX3, GUCA2B, NOTCH1, PGRMC1, MAFF, MORN5, MAGEA4, ACKR5, ADGRF5, SMAD1, MRAP

Column: 12915_2023_1728_MOESM1_ESM.xlsx-TableS1-Unnamed_91
Genes (79): PLXDC2, GABRP, MUC13, TFRC, PI3, RTRAF, ZIC3, PTPRC, TLR2, MPC2, HEXIM1, FABP4, PTPRM, APRT, PDE1A, ZEB1, SORD, RALGPS2, MUC1, TGFBR3, BST1, GRM1, KRT28, STAB2, RXRB, SRD5A1, SELL, COXFA4, PLXNB2, TUBE1, TPD52L1, SPAG6, PPP1R17, MAPK4, NR5A2, A2M, PDE9A, ADM, CR2, OLFML2B, PXK, PRR13, FTL, ACKR5, NSMCE3, MAP6D1, IL1B, IFIT3, MSMO1, MAGED1, TNFRSF10A, SIGLEC8, SYT15, HDAC2, TUBB2A, HEY1, NLRP5, MYZAP, NOTCH2, TYMP, CD8A, TMEM176B, CD24, SLC38A4, HHEX, TPM2, TRIM2, GADD45G, SRBD1, COMMD7, SPINK1, TRA, ITIH2, SOD1, TAGLN2, LRRC23, SULF1, SUSD3, CD207

Column: 12915_2023_1728_MOESM1_ESM.xlsx-TableS1-Unnamed_92
Genes (76): TNFRSF11A, NOS3, SOX7, FABP4, TCEAL9, KHDRBS3, SPINK5, PLXND1, TPST2, GDE1, MT1A, PDCD1LG2, CPNE1, RPL14, MUC16, SUSD4, IGF1, PLXDC2, PXK, CD8A, HEXIM1, SREK1, SIVA1, REC114, VIL1, MBD2, RPL10, PCOLCE, KDR, HEY1, MDN1, PTPRT, MAGED2, HDDC2, HAP1, PPARGC1A, PITX2, SRI, MSH5, RALGPS2, HSD17B6, TLR2, OPRK1, CX3CR1, NUDT2, THY1, TMEM176A, HSPG2, TYROBP, UBE2U, RASGRP3, ADGRF5, WFDC2, TMEM106C, LDHA, SPINK1, MARCKSL1, TEK, ESAM, IL4R, CSDE1, PDP1, TNFAIP2, SQSTM1, S100A10, ZSCAN10, SSR2, FCGR1A, HMGCS1, MUC13, GAPDH, NDUFA5, SYNPO, NDUFA7, DRC3, SIRPA

Column: 12915_2023_1728_MOESM1_ESM.xlsx-TableS1-Unnamed_93
Genes (74): ZYG11A, RPL15, STK33, TFPI, TMEM176B, TNFAIP2, HNF4A, PRSS56, TNFSF11, IRF5, S100A6, ACE, RASGRP3, PPFIBP2, VWA5A, DOK3, VSIG4, HIVEP2, SUCLG1, NDUFA6, PLIN2, KLHL2, UNC93B1, NRP1, CPNE8, RPL14, LYVE1, GLIS2, TBCC, SPINT2, CRELD2, ESAM, RALYL, PDE8A, HTATIP2, IL2RA, PDZK1IP1, LEMD1, VAMP4, SST, FCN3, MEST, PABPN1, SKP1, ISL1, TPX2, MT1B, SCD, BSG, TBCA, PPP1R12C, HYAL2, TMEM171, PCSK2, MATN1, OAZ3, MEIG1, SKAP2, TRPC4AP, MDGA1, HPGD, MYO1A, NOSTRIN, MUC16, TRIB2, TECR, NDUFC1, TEK, HEY1, RHAG, SSR4, CCN2, HSPG2, CX3CR1

Column: 12915_2023_1728_MOESM1_ESM.xlsx-TableS1-Unnamed_94
Genes (75): CD69, BACH2, TRPC6, NR5A1, KLK10, LYVE1, TCEAL9, MKI67, SDC1, NDUFAB1, SCX, UGDH, TESC, MYB, PRKCB, MT1E, WASF3, ICAM1, TAF7L, IBTK, RBMS3, RPL18A, ABHD6, STMND1, GPRC5A, NPDC1, PGRMC1, ITGAM, VCAM1, SCD, TMPRSS13, RHCE, PJA1, ACE, CTSV, ITGA4, MATN3, HSPG2, STARD3, MICAL1, ME1, SLC1A3, PLXDC1, ACER2, PLK2, SSR4, LGI1, TSPAN31, TPX2, TCF21, KYNU, CAVIN2, HLF, ITGAL, AARS2, SLC4A10, HPR, TRIM25, PNOC, NR1I3, GLUL, LTC4S, ODF2, CPSF3, TDRP, IGF2BP2, TGFBR2, RALGAPA2, KCNC1, RPL4, PDZD2, TMSB10, ADIPOR2, HYAL2, NAGS

Column: 12915_2023_1728_MOESM1_ESM.xlsx-TableS1-Unnamed_95
Genes (75): ITGAM, PODXL, HSD11B1, RELN, RGS2, ICAM2, TMEM184A, NUP210, SEC61A1, NDUFB10, HOXB5, PCOLCE, PDZRN4, ADGRE1, MCAM, BCL11A, RAB11FIP2, ZC3H7A, MT1F, RPL41, MYO16, TMSB4X, RBM3, SDC1, CYP2U1, STYXL1, SGPL1, CD27, LGR5, PLXND1, YBX3, SEMA5B, NKD1, TRIM25, VDR, TMPRSS2, SNRPA1, MUC5AC, GRK2, RPL3, INTS9, VSIR, MICAL1, TAGLN2, MIF, CIMAP1A, PRKCD, LBP, CARMIL1, TDRD5, MLF1, TYMS, HYAL2, RPL19, CLTRN, ANTXR1, LY75, TIMP4, KCNK1, CRABP1, VCAM1, TERF2IP, ICAM1, HPCAL4, SLC30A5, PJA1, UROD, TGM2, ITGAX, TRPC6, TMEM86A, MATN4, NDRG1, TBC1D30, KCNJ5

Column: 12915_2023_1728_MOESM1_ESM.xlsx-TableS1-Unnamed_96
Genes (76): MTURN, IPO5, ABHD2, NRP2, TYROBP, SLCO4A1, KLK10, GASK1B, RNF152, TGFBR3, ZDHHC9, SNRPD1, PEBP1, CD34, KIF13B, USO1, RPL21, TYMS, THSD7A, LECT2, UBE2C, LY75, TET2, ID1, AQP1, TCTN1, PCDH12, KCNMA1, TSPAN15, FCGR2B, PON1, ICAM2, HOXB5, PLAUR, RND3, PDCD1LG2, TMED3, THSD1, RALGPS2, RGS6, RPS6, PAM16, MDK, TTC36, NME9, DERL3, ZC3H8, CDH1, MLH3, TMED10, CD80, NDUFB11, PTPRC, PECAM1, MT1G, TNNI3, CRHBP, NPL, HSPA12A, PEX5L, POU2AF1, RTN1, LAD1, MTSS1, ICAM1, SEC61A1, PXK, WDR5, SLC9D1, CRIP2, LRRCC1, SEMA6D, THBD, BMPR1B, JAML, PSEN2

Column: 12915_2023_1728_MOESM1_ESM.xlsx-TableS1-Unnamed_97
Genes (69): CYYR1, ISY1, NR0B2, NDUFB2, ID3, UCP2, THSD7A, GASK1B, HTR3A, VAPA, MORN5, LMCD1, LGALS3, MEST, PSMC4, RPL35, SPRY1, SDK1, CCN5, PLPP3, MT1H, TMEM37, PCDH17, PDCD5, VAMP8, SCG5, MYL1, ACSL3, FAM3D, TPD52, UQCR10, CRISPLD1, PLD3, ZMYND15, DLL4, TEKT1, RPL22, SEMA6D, CLDN6, PTPRC, TOP2A, PGAM1, VEGFA, ID1, CD81, LRRK2, SHOX2, ZNF407, TMEM236, NKD1, KMT2C, RGMB, POR, TIE1, PHACTR1, S100G, LEPR, ODAD1, UBE2C, TNS2, TRIM47, SPC24, SERPINB9, MYT1, ICAM2, CXCR4, TET2, CLEC3B, PDCD1LG2

Column: 12915_2023_1728_MOESM1_ESM.xlsx-TableS1-Unnamed_98
Genes (68): MOV10L1, SEC61G, TOB1, PRSS22, NDUFB5, WNT7A, ABHD12, KDM5B, FTL, PTCD2, VIM, UNC93B1, YIPF1, ID3, MYO1E, MFGE8, UQCRB, NRP2, RASGRP3, PDLIM5, EBF1, P3H1, TSPAN1, GNB2, TTC39A, NACA, LPAR5, STAB1, SLAMF6, CADPS2, TSC22D1, SCAND1, IDS, CIMAP1B, SOX3, TMSB10, TM4SF18, ABCA5, NR5A2, PGRMC1, PPP1R16B, SHBG, PDCL2, TEKT4, SIRPA, CLDN7, LIPC, DNTT, CD84, PRDX1, TNFRSF9, ID1, LRRC61, PLPP3, SRSF6, SEMA3C, PDE4B, RPL11, PTPRC, RIPOR2, POSTN, WNT5A, IFI27, LUZP2, RPL28, P2RX7, CRTAC1, VEGFA

Column: 12915_2023_1728_MOESM1_ESM.xlsx-TableS1-Unnamed_99
Genes (69): KLF11, PYCR2, ID3, ADGRL4, PECAM1, POU6F2, VIM, EFCAB14, VAT1L, CD36, CSF1R, CD86, IFI27, PPP1R1B, OCLN, TNFAIP1, PAQR5, MAGEE1, OAT, SSB, CD24, TMEM107, PRLR, LTV1, SP8, UBQLN1, LRP5, TRIB2, IGSF21, GPD1, PTPRC, FCGR3A, TSPAN13, UQCRFS1, CRMP1, AK9, CARMIL1, SDHD, SELENOW, PCP4L1, ABCG2, RPL30, PRSS27, LILRA5, RNF138, TAL1, SGCD, UBC, NAP1L1, N4BP3, NELL2, LYPD1, MRPL14, LPGAT1, VSIG4, SMAP2, PDZK1IP1, SLC16A3, ALDOC, SLAMF6, PLIN5, SIRPA, APOLD1, UBB, MGP, CTSS, TEK, NDUFB6, IGFBP7

Column: 12915_2023_1728_MOESM1_ESM.xlsx-TableS1-Unnamed_100
Genes (64): OXNAD1, FCGR3A, APOD, FAM3D, SEC23B, KLF3, RFLNB, ADGRF5, PGR, AK9, UQCC1, SSR2, RPL36A, MAP7D2, MASP2, LYRM4, EYA4, DOK3, IL1A, PTGDS, TIE1, FTL, FHL2, PRR5L, DPYSL5, VSIG4, PIEZO2, CIMAP3, CSRP1, SPARC, MS4A5, VEGFA, TMEM231, MIA, SERF1A, PMPCB, P3H1, PEBP1, VDAC3, PRSS8, UPK1A, TSPAN15, UQCRH, MAGI1, PSMA7, LILRB4, SMAP2, ILDR2, WNT4, SLC17A6, LRRC57, NDRG1, IGFBP7, IFI27, TGFBR2, SPCS3, PLAUR, SP9, SLC24A3, NDUFB8, QDPR, WDR89, OCIAD2, PIGQ

Column: 12915_2023_1728_MOESM1_ESM.xlsx-TableS1-Unnamed_101
Genes (63): TNFRSF10A, SORBS2, MATK, TFRC, TSPAN18, MCC, SLC25A36, SLC32A1, INMT, MCM6, LARGE2, VGF, WFDC3, OSGIN1, NDUFB9, PRDX1, ZFP36, P2RX7, PLTP, KLF4, IL1A, INAFM1, ATP5MK, CTC1, WSB2, MAF, TK1, TPPP3, SSRP1, PGAM2, EPCAM, ST8SIA1, RASA3, PTPRD, PRSS23, TREM2, WSCD2, PHGR1, ELMO1, CD38, MYO1D, MIF, PTPN13, SCARF1, IGFBP7, SLC25A39, WNT6, MASP2, RPL37A, YWHAQ, FZD1, ARMH4, NEU4, PTCH1, SPCS3, CD9, LPCAT2, FTL, PLEKHA1, SPIB, GPSM1, SERPINA1, MT1M

Column: 12915_2023_1728_MOESM1_ESM.xlsx-TableS1-Unnamed_102
Genes (64): TNFRSF10B, QSOX1, MMP2, RPL38, SPN, PGP, IFI27, LARGE2, STAR, MRPS18C, SLC25A46, MADCAM1, MT2A, TLR3, INMT, NME1, PRKAR1A, VWF, CA4, ATP5F1C, ATP5F1A, ATP5F1B, NDUFC1, MBNL1, CTHRC1, PCYOX1L, MYB, RBBP7, NDE1, STMN1, IL1A, GPX1, SERPINB9, ZBTB8A, UNC93B1, ZNF441, THY1, MATN2, PTPRK, MEF2C, ERAS, EAF2, ISCA1, MALL, PIGR, WDR37, PTPRC, CTNNB1, TSPAN7, PLXNB2, IRX3, KLF8, IFT54, PLVAP, SLC44A5, SLC48A1, MT1X, SERPINA1, PAQR5, NLRP5, ASCL1, SPIB, AXL, H2AJ

Column: 12915_2023_1728_MOESM1_ESM.xlsx-TableS1-Unnamed_103
Genes (65): MECP2, IRX3, LMNTD1, TUBA1A, TNFRSF1A, ZNF776, MCL1, FAM234A, SGK1, ATP5PF, CD93, MORF4L2, NDUFS6, PPP1R14A, AXL, ATP5F1C, ITGB3, MAMDC4, SELENOP, ISL1, INMT, NR6A1, LYVE1, ZFP91, NFIB, CYP1B1, ELOVL4, TMPRSS6, NME2, PLAC8L1, PLA2G4A, MSMO1, RARRES1, YIPF2, TAF12, HP, PRKAR2B, ATP5IF1, CTNNA1, KLHDC3, RPL39, GPX2, EBF1, SLC4A1, STIM1, POLR2K, ATP6AP2, PEX14, PVALB, RALYL, SLITRK5, SPN, MGAT4C, CA4, PGR, IFRD1, RFLNB, REEP5, VAV1, PPM1F, SWAP70, TMTC4, RBM25, SLC8A1, ATP2A2

Column: 12915_2023_1728_MOESM1_ESM.xlsx-TableS1-Unnamed_104
Genes (59): TCP1, CARMIL1, ATP5F1D, BCL11A, PPP1R16B, SLIT2, TUBB4B, EBF1, RNF103-CHMP3, ITGB3, GRN, FLT1, TF, ADIPOR1, NHERF1, ABI2, MET, NDUFS7, KLK1, H3-3B, MKNK1, SLC7A5, TENT5B, IL1B, NUPR2, LAMA1, B3GNT7, PRSS35, NFKBIZ, TNFRSF1B, NPM1, RCC2, ZFP36, PHGR1, KCNJ8, MSMO1, MCF2L2, TLR9, CUX2, TOX3, ZNF804A, RPL5, RASGRF2, REG3G, ABHD18, KCNA2, PIGH, SIGLEC6, PPP1R14A, CDK2AP2, SWAP70, PLEKHS1, NR2F6, SELENOP, SMOC2, PPP1R11, SMDT1, JCAD, IRX3

Column: 12915_2023_1728_MOESM1_ESM.xlsx-TableS1-Unnamed_105
Genes (49): TMEM184A, TNFRSF13B, NNAT, ITGB3, SNCG, KCNJ8, TIMM50, PIGR, GRPEL2, LEF1, PLAGL2, METTL5, SNCA, NDUFV2, MYLK, ENPP4, FCGR3A, NR2F6, BCAN, LAIR2, RNF152, CD22, CWC22, TLR9, KCNC1, SERF1A, PRKCH, NPPA, RLN1, RGS19, NNT, TPM1, RFX2, ATP5IF1, PPP3R2, MRPS6, CCR7, SIGLEC6, NHSL1, SCGB3A1, SRGAP3, MLXIPL, ULK4, SOD2, DAW1, RPL6, LDHA, KDR, INMT

Column: 12915_2023_1728_MOESM1_ESM.xlsx-TableS1-Unnamed_106
Genes (58): TMEM14C, RIIAD1, ATP5MC1, TNFRSF13B, RORA, KCNC2, KCNJ8, ROBO1, NDUFV3, MSTN, TMSB4X, CYB5A, SCGB3A2, RINL, NXPH1, S100A8, INA, CD55, PRC1, THSD1, IQGAP1, METTL21A, BLNK, SYN2, BCHE, GSE1, CLIC1, NR3C2, ZNF521, HMGB2, PLEK2, SPOCK2, NOS2, LDHB, KDR, PRKG1, PLA2G4A, EGFL7, FCGR3B, NPM1, SOX5, TNFRSF13C, ST3GAL5, RPL7, SNRPN, ODF2, WDR54, DAB2, RLN2, MME, CD22, NHSL2, PTPRB, EDEM1, LMNTD1, MGLL, MAF, KLK1

Column: 12915_2023_1728_MOESM1_ESM.xlsx-TableS1-Unnamed_107
Genes (58): RPLP2, KDR, RSPH1, CD74, PDE4D, PLEKHS1, TACC2, HPF1, ZFHX3, OLIG1, MRPL33, CORO1A, VEGFA, ROGDI, SLC2A1, CAVIN2, KCNIP2, RLN3, MS4A10, LIFR, SOX11, NR3C1, FAM234A, PNCK, PTPRM, OSTC, LRPPRC, S100A8, SOX6, TNFRSF13C, TOMM7, PRG4, KLK1, OSBP2, SEL1L, RORB, NR1I3, NEXN, CD96, DAB2, LY6E, ABCG2, MYO1H, ENTPD3, ATP5PD, TNFRSF17, GSTA1, PRM3, TBCK, APOBR, CYP39A1, SECTM1, ZMYND12, FYB1, RPL37A, CKB, AKAIN1, MYO5A

Column: 12915_2023_1728_MOESM1_ESM.xlsx-TableS1-Unnamed_108
Genes (54): VCAM1, RPS11, MYOM3, MKI67, CD52, OTUB2, S100A6, NBEA, APOBR, KCNK9, MSLN, LEF1, LSM3, TUBA1B, CA10, SERP1, COTL1, OCIAD1, IL5, TBR1, LIFR, SPTA1, VEGFA, SP8, LOX, ALDH1A1, RAN, VCAN, NRCAM, TNFRSF9, RPL18, P4HB, GSTA4, VIM, PLET1, EDEM2, MMP12, NPPA, OLIG2, PROM1, S100A8, FCGR3A, PNP, SATB2, SIX3, TBC1D24, ROMO1, SFXN1, TNFRSF17, MRPS28, KLK1, IRAG2, PCDH12, CAVIN1

Column: 12915_2023_1728_MOESM1_ESM.xlsx-TableS1-Unnamed_109
Genes (51): ORM1, SDK2, MUC20, MMP9, NCALD, NALCN, RPS12, KIAA0825, LTC4S, PARD6A, GSTM1, ST6GALNAC5, KCNMA1, TUBA4A, TNFSF4, POF1B, TCEAL1, VCAN, SERPINA3, PTGES, LSM5, PCOLCE2, FCGR3B, LOX, OMG, TLR9, RPL10, SLC15A1, KDR, ROPN1, NRDE2, RPLP0, CD9, TERF1, SCPEP1, MT1A, ATP5MJ, TEK, PRC1, OAZ1, LST1, STMN2, MFAP2, TNFRSF9, ERO1B, MAP4K1, CRIP1, TDRP, RAMP2, LIFR, LYZ

Column: 12915_2023_1728_MOESM1_ESM.xlsx-TableS1-Unnamed_110
Genes (54): TNFSF4, RPS15, OTC, PGAM2, WFDC2, RPLP1, STMN3, NIBAN3, LYZ, PSCA, CD40, MYH14, FLT1, MAP7D1, PON2, RAPGEF6, MT1E, SERPINB7, CSF1R, LYPLA1, ST8SIA2, OBSCN, STOML3, TFCP2L1, LOX, SCT, LTC4S, SLC35D3, HEXIM1, TUBB4B, ANXA1, CHAD, FYB1, PDAP1, PARD6A, MRC1, SWAP70, LY6S, NDN, RPL39L, KCNQ5, RPL14, TMEM170B, NCALD, OPCML, GSTM3, CA4, RASGRP3, SEMA3E, BAG6, SLC6A14, DGKH, IRAG2, PRG4

Column: 12915_2023_1728_MOESM1_ESM.xlsx-TableS1-Unnamed_111
Genes (49): SCNN1A, PARN, SOX11, ANXA1, RPL36A, FCER1A, SPNS2, GSTO1, RSPH1, STAC, PIK3IP1, MEOX1, KITLG, TRIM44, LTC4S, RASIP1, MBNL3, RPS15, OLFML2B, TEKT1, PDIA6, SEMA5A, HMGA1, PLN, LY6S, UBE2C, TINAGL1, PROM1, RAI14, MT1F, NDST3, TXNDC11, DLG5, CD99, STMN4, RPS17, WNT6, MYO15B, MS4A4A, CARMIL1, PAH, SDC1, IL6R, SFTPA1, FAM222A, NECAB2, P2RX7, CSF2RA, CHL1

Column: 12915_2023_1728_MOESM1_ESM.xlsx-TableS1-Unnamed_112
Genes (50): UQCRC1, LY6S, TMBIM4, CST3, RGCC, L1CAM, SPRR2A, TXNDC11, CNP, TPX2, TENT5B, PDCL2, RPS20, PTGDS, FLT4, MT1G, TRPM3, RNF128, PRAP1, NECAB3, RPS3, NDST4, VPREB1, ALDH1A1, METTL21A, SGCZ, MED28, PAG1, WNT7B, PDGFB, SLC15A2, WT1, PDLIM2, TENT5C, TEKT4, RPS2, FCER1A, DMD, PENK, SH3GLB1, GTF2B, MS4A6A, TAGLN3, PCK1, NAALADL1, BAG6, MGST1, LYVE1, SYNPR, CHGA

Column: 12915_2023_1728_MOESM1_ESM.xlsx-TableS1-Unnamed_113
Genes (49): SRPX2, TAC1, GTF2I, FLT1, MS4A7, MED31, EDNRB, TPT1, NBEAL1, TMEM107, PRR15, CTSB, PSCA, PEX5L, FAM76A, NEGR1, WRAP73, COA8, RPS21, PHLDA1, MADCAM1, RPL13, SFRP4, NEFH, SEC61B, VDAC3, PALMD, RPS24, IGLL1, TSPAN1, CADM1, CPE, DNPH1, PGAM2, SLC17A6, LYVE1, MOB1A, RHOJ, DNAI7, SMIM24, F3, SLC1A1, VPREB1, TMEM117, LHX1, S100A14, TAL1, MT1H, CST3

Column: 12915_2023_1728_MOESM1_ESM.xlsx-TableS1-Unnamed_114
Genes (52): DOK6, RAI14, NEU1, SLC16A2, MT1HL1, MYO1G, ZCCHC12, PGRMC1, FCER2, TRIM71, TMEM61, CADM1, ST3GAL4, CTSC, PRR15L, MOB4, PLIN1, DLL3, SEC62, TACR1, TFCP2L1, ZFP36, NEFM, TLCD4, RNF122, SNU13, VPREB3, CAMK2D, NCOR2, MKNK1, IGLL1, SLC17A7, PARM1, MADCAM1, PGK2, CD82, GUCA2B, NEUROD1, NKX2-1, ATP5IF1, NELFB, ITPR3, RPL31, MCAM, LYVE1, PLAGL1, LHX3, DRC12, KDR, RPS25, SLC1A5, RPS26

Column: 12915_2023_1728_MOESM1_ESM.xlsx-TableS1-Unnamed_115
Genes (49): SLC26A2, SLC17A8, ATP5MC1, NMRK1, USP18, PARP9, S100A10, RPS27A, TNNT2, TUBB2A, ZDBF2, NPC2, MEOX1, DPYSL2, PHF13, PRSS3, RNF128, RGS10, FFAR1, MT1M, MCAM, MREG, CTSH, MADCAM1, STAB1, DEPP1, DOK7, SORD, NICN1, SELENOP, PLSCR1, PLOD2, TCF4, FLT4, MOB1A, CCDC17, RPS3, LGALS3, CAMK2D, ADH1A, VPREB3, SLC25A3, PHACTR3, SCGB1A1, EFNA5, NCEH1, LHX5, SDHB, NOSTRIN

Column: 12915_2023_1728_MOESM1_ESM.xlsx-TableS1-Unnamed_116
Genes (50): SDHC, PHLDA1, H3-3A, PPIB, SOX5, LHX6, PAXBP1, MEOX1, MRPL1, MOB4, ATP5MK, MEOX2, CD24, ERO1B, CFAP44, LGALS3, NRN1, NUCB2, FCRLB, ABCG2, EDIL3, NR4A3, RPS5, NMT1, NAPSA, MCAM, RPS27L, IZUMO1R, SLF2, STEAP4, DONSON, AGGF1, SCNN1A, CDHR3, NRP1, SOD1, PHF7, RAB25, NOXA1, ZIC2, PON3, CTSS, MT1X, TSPO2, THSD7A, SLC1A1, SLC34A2, SLC25A4, S100A16, CA1

Column: 12915_2023_1728_MOESM1_ESM.xlsx-TableS1-Unnamed_117
Genes (50): MRPL27, THBD, LINGO1, TENT5A, GALNT17, NAPSA, TTR, CFAP126, DNAI3, MEOX2, TIPE3, ARHGEF15, SCGB1A1, SH3BGR, CA2, GCC1, NRP2, SLC25A5, NR1I2, PCDH20, PLBD1, RARRES1, FCRLB, CX3CR1, SLC1A2, RPS3, SPARC, MTERF3, H3-3B, EPAS1, EZH1, MEOX1, RPS6, TMEM178A, PPIC, NPY, GZMA, PIWIL2, SCARB1, DPYSL3, SV2B, MT2A, PROX1, SPA17, SLC38A8, PHLDB1, NUPR1, MFSD2A, SCNN1B, NTNG1

Column: 12915_2023_1728_MOESM1_ESM.xlsx-TableS1-Unnamed_118
Genes (46): MTERF3, P2RY6, CXCR2, NR1I3, MGLL, NUDT4, PSMA7, PPP3R2, SLC1A6, RNASE6, MFSD2A, LMO3, PRRG4, P3H4, SQSTM1, PID1, MYC, CFAP20, RXRA, FFAR2, SYNE1, PLBD1, SPACA1, NRGN, LRATD1, MEOX2, RBM24, SCARF1, CXCR3, NOTCH4, PCED1B, MRPS17, TUBB2B, CFAP43, OAT, TRHDE, RBP2, IL18, FCHSD2, HADH, SCNN1A, SLC4A4, SLC25A3, SLC3A2, SCNN1D, ETV5

Column: 12915_2023_1728_MOESM1_ESM.xlsx-TableS1-Unnamed_119
Genes (44): NDUFAF2, NRN1, CYBA, CFAP36, OCM, SPACA4, SCNN1B, RBP4, FXYD2, SLC35F3, PTMA, SLC9A8, MRS2, DUSP11, TUBB3, PARVA, SLC25A4, SLC4A5, MGLL, MGP, SCN3B, PLEKHB1, SYT16, ATP6V0E1, SAE1, RTKN2, TLR2, PDE3B, HBP1, RNASE6, GNAS, RCAN1, PLAC8, PARP14, STAR, SCNN1G, CD300LG, ZMYND10, TENT2, UNC5C, LPGAT1, FERMT1, MFSD2A, GLP1R

Column: 12915_2023_1728_MOESM1_ESM.xlsx-TableS1-Unnamed_120
Genes (40): CLEC4M, TNFRSF25, RPS4X, SLC25A5, SPACA9, MTFMT, PCBD1, HDAC2, CFAP45, TBC1D2, MEOX2, SLIT3, IFITM10, SCAMP4, SMOC2, NRSN2, FYN, SUSD3, SLC6A14, PARP12, SCN7A, CA2, PLEKHH1, FCMR, MMRN1, TUBB, SCNN1D, PLAC8, NDUFAF4, RHOB, MGLL, PI4K2B, SUGCT, PRM1, UNC5D, MGP, PLTP, CYBB, PTOV1, SEC23B

Column: 12915_2023_1728_MOESM1_ESM.xlsx-TableS1-Unnamed_121
Genes (44): PPARG, EBF4, GPM6A, SMOC2, SENP6, LYNX1, IZUMO1R, CFAP52, NWD2, GNG7, SCNN1G, RCAN1, CKMT1A, SPARC, RND3, PRM2, SGK1, SELENBP1, CDH1, C7, PLB1, MMRN2, TCEAL9, GPX3, MGP, NR2F6, PLEKHO1, GIMAP5, MTIF2, SPATA19, SLN, NFIC, SLC7A2, MMRN1, RPS9, GCGR, HDAC6, ZNF804A, CYTIP, UBE2L6, PCDH9, PLS1, TENT2, PIGR

Column: 12915_2023_1728_MOESM1_ESM.xlsx-TableS1-Unnamed_122
Genes (45): SLCO4C1, PLEC, SORCS1, CKMT1B, RPP25L, LYVE1, CD24, MYF6, HEPACAM2, SLC43A3, LYPD1, PCP4L1, SFN, PLIN2, PLA2G1B, ITGA4, NDC80, PRM3, MACROH2A1, SH3BP1, RAB20, SPATA33, NR2F6, TECR, MMRN2, NIP7, SMPX, TCEANC2, GPSM1, SELENOH, HHEX, GPM6A, OGFOD1, DAW1, CFAP53, SELL, RCN1, POLR2F, SEC23B, UCHL1, EDARADD, GJD2, MMRN1, SSR4, REG3G

Column: 12915_2023_1728_MOESM1_ESM.xlsx-TableS1-Unnamed_123
Genes (43): PPBP, SLC11A1, TLE5, CFAP61, SFRP5, SLC29A3, PCSK2, RCN3, MAGEE1, NME1, MYLK, SAA4, OMP, SERBP1, SULT1E1, MMRN2, GPM6B, SELENBP1, PROX1, NHERF2, MIEN1, TM4SF4, SPATA6, YPEL3, MYF6, HES6, NAPSA, EEF2KMT, SSTR2, MACROH2A1, TGM2, RGN, DUSP1, PTGDS, POFUT1, TAC1, SLPI, RAB7B, FCRL2, PLS1, TNNC1, NDUFB3, SELP

Column: 12915_2023_1728_MOESM1_ESM.xlsx-TableS1-Unnamed_124
Genes (41): POSTN, IRX1, YPEL5, SAMD5, RNF151, TMEM201, SLC25A5, SPATA9, TNNI1, NMI, RASGRP1, NELFB, RAB2A, RBPJ, CFAP70, SMAD1, TMEM176A, NECAP2, RPL10, STK32B, SFN, GREM1, SLC11A1, EMB, SLC43A2, GPR37L1, SI, SLC2A2, PABPN1, PMP22, PDPN, PRNP, MYF6, HIRA, SUSD3, NOS3, EFEMP2, MYLK, POR, NAT14, ST8SIA6
